Paper: PMC12321392
Source: Rummagene, which extracts columns of genes from supplementary tables. Genes are given as human symbols even where the study used another organism, and not in the table's order.

Column: jci-135-188819-s088.pdf-4-Gene_Symbol
Genes (11): BCL2L11 ACTA2 WT1 HSP90B1 BCL3 PIM1 COL1A1 BAX BCL2 COL6A3 COL16A1

Column: jci-135-188819-s088.pdf-5-Unnamed_0
Genes (10): GAPDH BAD FAS BCL2 ACTA2 ELN BAX WT1 BAK1 FN1
